Paper: PMC10115951
Source: Rummagene, which extracts columns of genes from supplementary tables. Genes are given as human symbols even where the study used another organism, and not in the table's order.

Column: Table_1.docx-0-Unnamed_0
Caption: CO., Ltd., Hangzhou, China. A list of all inflammatory proteins can be found in **Supplementary Table 1**  Click here for additional data file
Genes (77): ADA ARTN AXIN1 CCL11 CCL13 CCL19 CCL2 CCL20 CCL23 CCL25 CCL28 CCL3 CCL4 CCL7 CCL8 CD244 CD274 CD40 CD5 CD6 CD8A CDCP1 CSF1 CST5 CX3CL1 CXCL1 CXCL10 CXCL11 CXCL5 CXCL6 CXCL8 CXCL9 DNER FGF19 GDNF HGF IFNG IL10 IL10RA IL10RB IL12B IL13 IL17A IL17C IL18 IL2 IL20RA IL2RB IL33 IL4 IL5 IL6 IL7 KITLG LIF LIFR LTA MMP10 NGF NRTN NTF3 OSM S100A12 SIRT2 SLAMF1 STAMBP SULT1A1 TGFA TNF TNFRSF11B TNFRSF9 TNFSF10 TNFSF11 TNFSF12 TNFSF14 TSLP VEGFA
